Gene lists read by software from the paper's tables and supplementary files (Rummagene). Names were converted to human gene symbols, whatever the organism studied; row order is not kept.

Genes (6): S1PR3, GAPDH, S1PR1, S1PR5, S1PR2, S1PR4
Column: atm-08-06-383.nxml--Name
Caption: Kit (Thermo Fisher Scientific, USA). The PCR primers and probe sets are listed in **Table 1**  Human primers and fluorescent probes for RT-qPCRApoMForward primerReverse primerProbeS1PR1S1PR2S1PR3S1PR4S1PR5GAPDH

Paper: PMC7186669
